Paper: PMC13594880
Source: Rummagene, which extracts columns of genes from supplementary tables. Genes are given as human symbols even where the study used another organism, and not in the table's order.

Column: mmc6.xlsx-MR_Results_All-exposure
Genes (80): LRRC20, ATOH7, EPHA7, GRIK2, ARMC2, PDSS2, ARHGEF28, DNAJB12, SPOCK2, LYRM2, F2RL2, SAR1A, HSF2, TRAF3IP2, PM20D2, MAST4, TTPA, DCBLD1, FAM241B, FIG4, F2R, METTL24, GABRR1, GCC2, SMPDL3A, RPF2, CABCOCO1, VGLL2, CCDC138, REV3L, QRSL1, SOWAHC, CPNE3, MCCC2, REEP3, FOXO3, P4HA1, GOPC, SGPL1, GTF2H2, HEXB, POC5, LIMS1, MAP1B, SLC30A5, HACE1, HERC4, SRSF12, RNGTT, GGH, KLHL32, ASCC3, OCLN, GJA1, MCM9, MRPS27, ANKDD1B, CDH23, USP45, ATG5, CDK19, ASCC1, TSPAN15, GABRR2, DDO, MANEA, FCHO2, MMS22L, CDC40, SLC25A16, SOBP, ANKRA2, UBE2J1, RUFY2, BTF3, RMDN1, RHOBTB1, F2RL1, DNAJC12, CCDC125

Column: mmc6.xlsx-MR_Results_p_0_05-exposure
Genes (26): ASCC3, HERC4, MAP1B, HSF2, GOPC, VGLL2, GCC2, METTL24, USP45, DCBLD1, SMPDL3A, F2RL2, CDK19, RPF2, FIG4, FCHO2, RMDN1, ANKDD1B, GGH, LIMS1, LYRM2, TSPAN15, HACE1, BTF3, GRIK2, CCDC138

Column: mmc6.xlsx-F_Statistics-gene_name
Genes (99): TRAF3IP2, CHST3, SLC16A10, CEP57L1, MRPS27, HKDC1, SRSF12, PM20D2, FCHO2, F2RL2, RMDN1, TSPAN15, RPF2, MAST4, RUFY2, FOXO3, HACE1, GGH, KLHL32, SOBP, GJA1, USP45, BEND3, CPNE3, HSF2, FAM241B, LYRM2, RANBP2, MMS22L, GOPC, TET1, METTL24, MICU1, CDC40, GABRR2, CCDC138, ATOH7, AIFM2, SLC30A5, SOWAHC, PDE8B, ASCC1, RNGTT, ARHGEF28, F2R, CCDC125, ASCC3, SMPDL3A, SAR1A, VGLL2, DCBLD1, CDH23, BTF3, GCC2, BDP1, QRSL1, ANKRA2, TTPA, P4HA1, CDK19, SPOCK2, PTCD2, CENPH, RHOBTB1, F2RL1, HERC4, SLC25A16, LIMS1, PDSS2, REEP3, UBE2J1, UFL1, FIG4, SIRT1, MANEA, EPHA7, MCM9, CABCOCO1, GABRR1, ANKDD1B, DNAJB12, HEXB, DNAJC12, MAP1B, LRRC20, SESN1, OCLN, SGPL1, SNX3, ARMC2, POC5, BACH2, MCCC2, REV3L, ATG5, GTF2H2, DDO, FBXL4, GRIK2
